Gene lists read by software from the paper's tables and supplementary files (Rummagene). Names were converted to human gene symbols, whatever the organism studied; row order is not kept.

Genes (19): MKKS, BBS10, BBS4, ADCY3, LEPR, BBS2, ALMS1, CEP19, CEP290, BBS7, MKS1, BBS5, LEP, BBS12, MRAP2, BDNF, MC4R, BBS9, BBS1
Column: EMS203462-supplement-Supplementary_Material.pdf-0-Gene

Paper: PMC7617486
